Paper: PMC11805424
Gene lists read by software from the paper's tables and supplementary files (Rummagene). Names were converted to human gene symbols, whatever the organism studied; row order is not kept.

Column: ppat.1012562.s011.xlsx-S1_Figure-Unnamed_1
Genes (44): ADAR APC CTNNB1 DVL1 DVL2 DVL3 FRZB FZD1 FZD10 FZD2 FZD3 FZD4 FZD5 FZD6 FZD7 FZD8 FZD9 GSK3B MAGEH1 RAC1 SFRP1 SFRP2 SFRP4 SFRP5 VPS4B WNT1 WNT10A WNT10B WNT11 WNT16 WNT2 WNT2B WNT3 WNT3A WNT4 WNT5A WNT5B WNT6 WNT7A WNT7B WNT8A WNT8B WNT9A WNT9B
